Paper: PMC3181806
Gene lists read by software from the paper's tables and supplementary files (Rummagene). Names were converted to human gene symbols, whatever the organism studied; row order is not kept.

Column: DialoguesClinNeurosci-6-259.nxml--Gene
Caption: Genes implicated in familial Parkinson's disease. AD, autosomal dominant; AR, autosomal recessive; LB, Lewy body; DAT, dopamine transporter; TH, tyrosine hydroxylasePARK1PARK2PARK5PARK7NR4A2
Genes (5): NR4A2, SNCA, PRKN, PARK7, UCHL1
